Paper: PMC4916502
Gene lists read by software from the paper's tables and supplementary files (Rummagene). Names were converted to human gene symbols, whatever the organism studied; row order is not kept.

Column: VOXS-11-211-s001.docx-0-Nearest_genes_GENCODE
Caption: Table S1. Summary findings of 23 published GWAS studies in haematological traits. For variant annotation, we used ANNOVAR and GENCODE  Click here for additional data file
Genes (145): ABCC4, ABO, ACAD10, ACKR1, ACOXL, AKIP1, ALDH1A2, ALDH2, ANK1, ANKMY1, AP2B1, AP3D1, ARHGEF3, ARK2N, ARVCF, ATP2B4, BAD, BAK1, BAZ2A, BBS7, BCL11A, BET1L, BRD3, BRF1, CABLES1, CACNA1C, CAPN15, CARMIL1, CBL, CCND3, CD226, CD36, CDK6, CDKN2A, CDSN, CFAP251, CIMAP1B, CORO1B, CRHR1, DENND4A, DNM3, DOCK8, EHD3, EPS15L1, ERG, EXOC3L4, F2R, FAM234A, FBXO7, FEN1, FNTB, G6PD, GALP, GCKR, GCSAML, GMPR, GP1BA, GSDMA, H1-6, H2BC17, HBB, HBG2, HBQ1, HBS1L, HFE, HK1, HLA-B, HLA-DOA, HLA-DQA1, HOOK2, IFI16, IKZF1, IL33R, IRF1, ITGA4, ITPK1, JMJD1C, KALRN, KIF1B, LCT, LUC7L, MARCHF8, MEF2C, MFN2, MPL, MPP1, NAALAD2, NPRL3, NRG4, NUTF2, OR10Z1, OR2W3, OR51B6, P2RY6, PDIA5, PGS1, PIEZO1, PLEC, PPCDC, PRELID3B, PRKAG2, PRKCE, PSMD13, PSMD3, PTPN11, RAD51B, RASA2, RCL1, RNF145, RPH3A, RUNX1, SBF2, SH2B3, SH3GL1, SKIC8, SLC17A1, SLC17A3, SLFN14, SMOC1, SPECC1, STXBP6, SYCE2, TAOK1, TBC1D5, TERT, TFR2, TFRC, THADA, THPO, THRB, TIMM23, TMCC2, TMEM79, TMPRSS6, TPM1, TPM4, TRAF4, TRIM58, TYMP, UBE2L3, UBTF, WHR1, XPO7, XRN1, ZFPM2
